Paper: PMC9022260
Source: Rummagene, which extracts columns of genes from supplementary tables. Genes are given as human symbols even where the study used another organism, and not in the table's order.

Column: 12865_2022_488_MOESM1_ESM.docx-0-Specificity
Caption: PBMCs were then plated in RPMI **1**  Additional file 1. Table S1. List of antibodies used in the study. Table S2. List of primer sequences used for RT–PCR. Table S3. Correlations between the subsets of exhausted Tfc/Tc17 cells and the serum level of HbsAg. Figure S1. Gating strategy in CD8+ T cell subsets. A: gating strategy to detect inhibitory receptors expressed in CD8+ T cell subsets; B: gating strategy to detect effector cytokines expressed in CD8+ T cell subsets. Figure S2. Additional data of CD8+ T cells in HCs and HBV carriers. A: multiple inhibitory receptor expression on CD8+ T cells in HCs and HBV carriers; B: correlations between the frequencies of PD+ or TIM3+ Tfc/Tc17 cells and the serum level of TNF-α; C: correlations between the frequencies of PD+ or TIM3+ Tfc/Tc17 cells and the serum level of IFN-γ; D-E: the production of effector cytokines in Tc/Tfc subsets in HCs (n = 15) and HBV carriers (n = 15); E: the production of cytokines in the Tc subset in HBV carriers. HCs: healthy controls, HBV: hepatitis B virus, Tfc: follicular cytotoxic T cells (CXCR5+FOXP3-), Tc: cytotoxic T cells (CXCR5-FOXP3-); data are presented as the means ± SEs; *P < 0.01, **P < 0.01
Genes (10): CCR6, CD4, CD8A, CTLA4, CXCR3, CXCR5, FOXP3, HAVCR2, LAG3, LAMP1
